Paper: PMC6102399
Source: Rummagene, which extracts columns of genes from supplementary tables. Genes are given as human symbols even where the study used another organism, and not in the table's order.

Column: fmed-05-00226.nxml--Gene
Caption: studies have been able to show an association between non-HLA genes and PV (Table **1**)  Association of non-HLA genes with PVDSG3VH3TNF-αTAP2IL-6IL-10ST18CD86
Genes (6): CD86, DSG3, IL10, IL6, ST18, TAP2
